Gene lists read by software from the paper's tables and supplementary files (Rummagene). Names were converted to human gene symbols, whatever the organism studied; row order is not kept.

Genes (8): GOLIM4 GPR160 KCNMB2 MECOM PHC3 SERPINI1 TBL1XR1 ZMAT3
Column: mmc2.pdf-0-Unnamed_16

Paper: PMC13756508
